Source: Rummagene, which extracts columns of genes from supplementary tables. Genes are given as human symbols even where the study used another organism, and not in the table's order.

Genes (21): SEMA3E, RPL39, FAT3, MAP2, FEZF2, KIF3B, AKT3, THRA, FOSL2, RAI14, PIK3R1, SLC24A2, SDCBP, ADD2, LPL, SRGAP2, OPCML, GNG5, HDAC9, ACLY, DYNC1I1
Column: ADVS-13-e17721-s001.pdf-19-Gene_Name

Genes (7): MT-CO3, MT-ATP6, MT-ATP8, MT-CO2, MT-ND4L, MT-ND5, MT-ND3
Column: ADVS-13-e17721-s001.pdf-21-Gene_Name

Genes (12): SATB2, DOK5, NFIB, NEFM, GPR22, BHLHE22, ARPP21, NELL2, NEUROD6, FABP7, TCF4, MEF2C
Column: ADVS-13-e17721-s001.pdf-23-names

Genes (5): MT-CO2, MT-CYB, MT-ATP6, NDUFS5, NDUFC2
Column: ADVS-13-e17721-s001.pdf-25-names

Genes (10): TCF4, SOX11, NEUROD6, NEUROD2, STMN4, NELL2, FOXG1, ID2, BHLHE22, BCL11A
Column: ADVS-13-e17721-s001.pdf-28-names

Genes (8): MT-ND3, MT-CYB, MT-CO2, MT-CO3, MT-ND5, MT-CO1, MT-ATP6, MT-ND4
Column: ADVS-13-e17721-s001.pdf-30-names

Genes (10): TUBB2B, RPL15, ACTB, RPS27, TBCB, TUBA1A, PFN1, RPL18A, NEFL, TUBB
Column: ADVS-13-e17721-s001.pdf-32-Gene

Genes (10): ATP5F1D, ACAT2, PSMA7, ATP5PF, COX6C, TMEM160, ATP5MF, HMGCS1, COXFA4, ROMO1
Column: ADVS-13-e17721-s001.pdf-34-Gene

Genes (5): TFAP2A, BLCAP, PCP4, KIF5C, LHX1
Column: ADVS-13-e17721-s001.pdf-36-Name

Genes (5): COX6C, TUBA1A, ROMO1, NDUFB2, PSMA7
Column: ADVS-13-e17721-s001.pdf-38-Name

Paper: PMC12822396
